Source: Rummagene, which extracts columns of genes from supplementary tables. Genes are given as human symbols even where the study used another organism, and not in the table's order.

Genes (6): CAV1, CKMT1A, CKMT2, IDE, VDAC1, VDAC2
Column: pew453.nxml--Symbol
Caption: desmin in muscle was indicative of improved mitochondrial function in swine (Grubbs et al., 20**1**)  Protein expression associated with energy production and conveyance in breast muscle of pedigree broiler males. Probability (P value), fold differences (Fold Diff), and molecular weights (Mwt) are presented for up-regulated (positive number) and down-regulated (negative number) proteins in the high compared to low FE pedigree male broiler phenotype (n = 4 per group). Mitochondrial creatine kinase (CKMT1A and CKMT2) expression data were obtained from the original dataset but not recognized by bioinformatics analysis (Kong et al., 2016)CKMT1ACKMT2IDESL25A4 (ANT)CAV1CK-BVDAC2VDAC1CK-M

Paper: PMC5850273
